Paper: PMC13534789
Source: Rummagene, which extracts columns of genes from supplementary tables. Genes are given as human symbols even where the study used another organism, and not in the table's order.

Column: ADVS-9999-e77575-s001.pdf-1-Target; ADVS-13-e77575-s001.pdf-1-Target
Genes (21): ADAM10, APLP1, APLP2, BACE1, CAPRIN1, EEA1, G3BP1, GGA1, GOLGA2, LAMP1, LMAN1, MAP2, NANOG, PSEN1, PSEN2, SEC31A, SORL1, SOX2, TGOLN2, TMED9, TUBB3
